Source: Rummagene, which extracts columns of genes from supplementary tables. Genes are given as human symbols even where the study used another organism, and not in the table's order.

Genes (8): PICALM MAPT TMEM106B RAB38 CLU BTNL2 CR1 BIN1
Column: main.nxml--Gene
Caption: analyses. Genes with p-value < 0.05 after FDR correction are displayed in Fig. 3, **Table 6**  SNPs-to-genes analysisGATESENTHD2C17orf89TOMM40HNF1BZCCHC24PVRL2SLC38A10CCDC12SAMD12GYPCKLHL18RSU1C9orf150sPCAPRKG1DNAJA4CNTN4MYO10SGCGLPAR3FOXK2NAP5TMEM169TTLL9MUSKSP100SCGB1D4IRF8LARGEPLCB3CDKN3RASGRF1IL1RL1CCDC81WDR45LPTGER3MDGA2SKATQPCT

Genes (37): MDGA2 QPCT CNTN4 HNF1B TTLL9 SCGB1D4 TEPSIN NDUFAF8 IL33R KLHL18 IRF8 CDKN3 PLCB3 LURAP1L WDR45B TMEM169 RSU1 GYPC CCDC12 PRKG1 RASGRF1 TOMM40 NECTIN2 SAMD12 MUSK NCKAP5 SLC38A10 LPAR3 PTGER3 SGCG DNAJA4 ZCCHC24 CCDC81 FOXK2 LARGE1 SP100 MYO10
Column: main.nxml--Type_of_analysis

Paper: PMC4706156
